Source: Rummagene, which extracts columns of genes from supplementary tables. Genes are given as human symbols even where the study used another organism, and not in the table's order.

Genes (6): MRC1, IL6, CD86, IL10, KDM4A, GAPDH
Column: 12964_2024_Article_1971.nxml-Table_1-Gene

Paper: PMC11657743
